Paper: PMC12411178
Source: Rummagene, which extracts columns of genes from supplementary tables. Genes are given as human symbols even where the study used another organism, and not in the table's order.

Column: Table1.docx-0-1
Genes (32): BRINP3, GRAMD2B, LCORL, RBMS3, NEDD9, VIPR2, CDK14, CALN1, NBEA, HS2ST1, UBE3C, AGBL1, PON1, CDH8, RAD21, DRC11, TRPM3, SPATA6, NEUROD4, ZNF385D, CAPS2, TRPS1, UFM1, MGAT4C, FAM222A, DNAH5, TNNI3K, PARD3B, LMBR1, PARG, ARHGEF38, PBX1
